Paper: PMC8639864
Source: Rummagene, which extracts columns of genes from supplementary tables. Genes are given as human symbols even where the study used another organism, and not in the table's order.

Column: Data_Sheet_1.docx-0-Supplementary_Table_1_The_disease_spectrum_and_corresponding_genes_of_panel_for_molecular_genetic_diagnosis_of_metabolic_disorders_1
Caption: curated based on evidence for their association with metabolic conditions in the Xuzhou area (**Supplementary Table 1**)  Click here for additional data file
Genes (12): AGA, ARG1, ASL, ASS1, CPS1, HAL, OAT, OTC, PAH, SLC25A13, SLC25A15, TH

Column: Data_Sheet_1.docx-0-Supplementary_Table_1_The_disease_spectrum_and_corresponding_genes_of_panel_for_molecular_genetic_diagnosis_of_metabolic_disorders_3
Caption: curated based on evidence for their association with metabolic conditions in the Xuzhou area (**Supplementary Table 1**)  Click here for additional data file
Genes (9): ACADSB, ACAT1, G6PD, GCDH, HMGCS2, MLYCD, PC, PDHX, PDP1
